Paper: PMC5701245
Gene lists read by software from the paper's tables and supplementary files (Rummagene). Names were converted to human gene symbols, whatever the organism studied; row order is not kept.

Column: 41598_2017_Article_16482.nxml--Direction_group
Genes (10): ACKR2, CD1A, CD4, CENPX, DIO2, DIO3, MAB21L3, SLC25A5, UBA7, USE1
